Paper: PMC9957929
Gene lists read by software from the paper's tables and supplementary files (Rummagene). Names were converted to human gene symbols, whatever the organism studied; row order is not kept.

Column: v1.xml-Table_3-Unnamed_0; v1.xml-Table_4-Unnamed_0; v1.xml-Table_5-Unnamed_0
Genes (6): IL22, IL6, IL13, IL10, IL4, IL17A
